Paper: PMC10171037
Source: Rummagene, which extracts columns of genes from supplementary tables. Genes are given as human symbols even where the study used another organism, and not in the table's order.

Column: v1.xml-Table_2-Gene
Genes (20): CBX8, CCDC90B, DECR2, DMAC2L, ELL, ENPP2, HINT3, ISCA1, NUDT1, OCIAD2, RAB21, RAB7A, RBMXL1, RPL18A, SEC62, SPCS1, STIM1, TP53I11, TPD52, TSPAN7
